Paper: PMC13586572
Gene lists read by software from the paper's tables and supplementary files (Rummagene). Names were converted to human gene symbols, whatever the organism studied; row order is not kept.

Column: v1.xml-Table_3-Classification
Genes (25): TTC8, BBS4, AFF4, CEP290, BBS10, KSR2, HTR2C, MKS1, CPE, IFT172, PCSK1, SH2B1, RAB23, MC4R, ALMS1, LEP, MC3R, POMC, SIM1, BBS1, TRIM32, BBS9, BBS12, RAI1, MKKS
